Source: Rummagene, which extracts columns of genes from supplementary tables. Genes are given as human symbols even where the study used another organism, and not in the table's order.

Genes (8): CXCL12, LDLR, MIA3, MRAS, PCSK9, PHACTR1, SH2B3, WDR12
Column: v1.xml-Table_1-Unnamed_2

Paper: PMC3459582
